Paper: PMC9568577
Source: Rummagene, which extracts columns of genes from supplementary tables. Genes are given as human symbols even where the study used another organism, and not in the table's order.

Column: 41598_2022_Article_22137.nxml--Gene_name
Caption: on fold change > 1 and p-value 0.05 are shown in Supplementary 1, Table **2**  Gene members of infertility (non-obstructive azoospermia) are differentially expressed in the normal cellDDX5TNP2TDRD6SOHLH1DDX4DDX31SYCP3DDX3Y
Genes (8): DDX4 DDX31 SYCP3 SOHLH1 DDX3Y DDX5 TNP2 TDRD6
